Paper: PMC11772204
Gene lists read by software from the paper's tables and supplementary files (Rummagene). Names were converted to human gene symbols, whatever the organism studied; row order is not kept.

Column: DataSheet1.csv--ligand
Genes (35): ADGRE5, ANXA1, CD40LG, CD69, CD86, CD99, CLEC2B, CLEC2D, GZMA, HLA-A, HLA-B, HLA-C, HLA-DMA, HLA-DMB, HLA-DPA1, HLA-DPB1, HLA-DQA1, HLA-DQA2, HLA-DQB1, HLA-DRA, HLA-DRB1, HLA-DRB5, HLA-E, HLA-F, ICAM2, IFNG, IL16, ITGB2, LCK, LGALS9, MIF, PECAM1, RETN, SELPLG, SEMA4D

Column: DataSheet1.csv--receptor
Genes (22): CAP1, CD28, CD4, CD44, CD55, CD8A, CD8B, CD99, CTLA4, F2R, FPR1, ICAM2, KLRB1, KLRC1, KLRC2, KLRK1, LILRB1, PECAM1, PILRA, PLXNB2, PTPRC, SELL

Column: DataSheet1.csv--pathway_name
Genes (11): ADGRE5, CD40, CD86, CD99, IL16, ITGB2, LCK, MIF, PECAM1, SELPLG, SEMA3F

Column: DataSheet2.csv--ligand
Genes (46): ADGRE5, ANXA1, APP, BAG6, CCL5, CD40LG, CD48, CD69, CD86, CD99, CLEC2B, CLEC2D, GRN, GZMA, HLA-A, HLA-B, HLA-C, HLA-DMA, HLA-DMB, HLA-DPA1, HLA-DPB1, HLA-DQA1, HLA-DQA2, HLA-DQB1, HLA-DRA, HLA-DRB1, HLA-DRB5, HLA-E, HLA-F, ICAM1, ICAM2, IFNG, IL16, ITGB2, LCK, LGALS9, MIF, PECAM1, RETN, SELPLG, SEMA4A, SEMA4D, TGFB1, THBS1, TNF, TNFSF8

Column: DataSheet2.csv--receptor
Genes (37): CAP1, CCR4, CD226, CD244, CD28, CD36, CD4, CD44, CD47, CD55, CD74, CD8A, CD8B, CD99, CTLA4, F2R, FPR1, ICAM1, ICAM2, ITGAL, KLRB1, KLRC1, KLRC2, KLRK1, LILRB1, NCR3, PECAM1, PILRA, PLXNB2, PTPRC, SELL, SORT1, SPN, TLR4, TNFRSF1A, TNFRSF1B, TNFRSF8

Column: DataSheet2.csv--pathway_name
Genes (18): ADGRE5, APP, CD40, CD48, CD86, CD99, CRYGC, GRN, IL16, ITGB2, LCK, MIF, PECAM1, SELPLG, SEMA3F, THBS1, TNF, TNFRSF8

Column: DataSheet3.csv--ligand
Genes (41): ADGRE5, ANXA1, APP, BAG6, CD40LG, CD69, CD86, CD99, CLEC2B, CLEC2D, GRN, GZMA, HLA-A, HLA-B, HLA-C, HLA-DMA, HLA-DMB, HLA-DPA1, HLA-DPB1, HLA-DQA1, HLA-DQA2, HLA-DQB1, HLA-DRA, HLA-DRB1, HLA-DRB5, HLA-E, HLA-F, ICAM1, ICAM2, IL16, ITGB2, LCK, LGALS9, MIF, NAMPT, PECAM1, RETN, SELPLG, SEMA4D, THBS1, TNF

Column: DataSheet3.csv--receptor
Genes (34): CAP1, CD226, CD28, CD36, CD4, CD44, CD47, CD55, CD74, CD8A, CD8B, CD99, CTLA4, F2R, FPR1, ICAM1, ICAM2, INSR, ITGAL, KLRB1, KLRC1, KLRK1, LILRB1, NCR3, PECAM1, PILRA, PLXNB2, PTPRC, SELL, SORT1, SPN, TLR4, TNFRSF1A, TNFRSF1B

Column: DataSheet3.csv--pathway_name
Genes (16): ADGRE5, APP, CD40, CD86, CD99, GRN, IL16, ITGB2, LCK, MIF, NAMPT, PECAM1, SELPLG, SEMA3F, THBS1, TNF

Column: DataSheet4.csv--ligand
Genes (44): ADGRE5, ANXA1, APP, BAG6, CCL3, CCL3L1, CCL5, CD40LG, CD69, CD86, CD99, CLEC2B, CLEC2D, GRN, GZMA, HLA-A, HLA-B, HLA-C, HLA-DMA, HLA-DMB, HLA-DPA1, HLA-DPB1, HLA-DQA1, HLA-DQA2, HLA-DQB1, HLA-DRA, HLA-DRB1, HLA-DRB5, HLA-E, HLA-F, ICAM2, IL16, IL1B, ITGB2, LCK, LGALS9, MIF, NAMPT, PECAM1, RETN, SELPLG, SEMA4A, SEMA4D, THBS1

Column: DataSheet4.csv--receptor
Genes (33): CAP1, CCR1, CD226, CD28, CD36, CD4, CD44, CD47, CD55, CD74, CD8A, CD8B, CD99, CTLA4, F2R, FPR1, FPR2, HAVCR2, ICAM2, IL1R2, INSR, KLRB1, KLRC1, KLRK1, LILRB1, NCR3, PECAM1, PILRA, PLXNB2, PTPRC, SELL, SORT1, TLR4

Column: DataSheet4.csv--pathway_name
Genes (17): ADGRE5, APP, CD40, CD86, CD99, CRYGC, GRN, IL16, IL1A, ITGB2, LCK, MIF, NAMPT, PECAM1, SELPLG, SEMA3F, THBS1
